Paper: PMC9006650
Gene lists read by software from the paper's tables and supplementary files (Rummagene). Names were converted to human gene symbols, whatever the organism studied; row order is not kept.

Column: mmc3.xlsx-Phospho_STY_Sites-Gene_names
Caption: Reardon_TFAM_SuppTable_All PTM
Genes (33): TDRD10 FSIP2 SPEN CKAP2 TRPM2 USP8 TMEM156 CHD2 DOCK5 REEP3 UTP23 NEIL3 CDH12 ATP10A CCDC40 MAP3K4 DNHD1 VPS13C GJB1 MED20 VPS33B OTOF DNAH10 ZNF563 PTGFRN TASOR TFAM ABCF3 ALG10B ANKMY2 SACS PWWP2A AFF3

Column: mmc3.xlsx-peptides-Gene_names; mmc3.xlsx-modificationSpecificPeptides-Gene_Names; mmc3.xlsx-evidence-Gene_names
Caption: Reardon_TFAM_SuppTable_All PTM
Genes (71): TRPM2 DIAPH1 KIF20B TMEM156 HSPA8 HNRNPA2B1 CHD2 HNRNPD ALG10B ALB SACS GAPDH NEIL3 UTP23 CKAP2 TXN ALDOA TDRD10 GJB1 RBMX KRT1 PRSS3 NPM1 ATP10A SHROOM3 BCR CCDC40 PTMA FSIP2 MED20 DOCK5 TFAM LDHB ZNF563 KRT2 CDH12 HSP90AB1 ERH KRT10 PTGFRN S100A7 HSPD1 OSBP2 MAP3K4 ANKMY2 ABCF3 DNAH10 VPS33B CSTA HNRNPK KRT9 ENO1 PWWP2A CALML5 SPEN RPL4 LDHA EEF2 AFF3 TASOR USP8 ITK H4C1 DNHD1 OTOF PHB2 TWNK REEP3 YWHAQ VPS13C HNRNPA1
